Paper: PMC12021100
Gene lists read by software from the paper's tables and supplementary files (Rummagene). Names were converted to human gene symbols, whatever the organism studied; row order is not kept.

Column: ADVS-12-2416453-s001.xlsx-Table_S3-Table_S3_Differential_abundance_analysis_for_proteomics_data_corrected_for_ethnicity_beef_and_fruit_intake_and_smoking
Genes (1140): NFX1 PRKAR2A DNAJC9 ASS1 QDPR CDC37 ITGB1BP2 DDHD2 PDGFA GLRX5 KAZN NDUFS6 PON2 MYL4 MINDY1 LDLR FABP1 TRIM25 TSNAX CCL19 DBI CDC26 SIAE BOLA1 GIPC3 RAB10 PSMD1 CCL13 TNFRSF14 ARL13B SSBP1 ARB2A SKAP1 RILP YES1 NACC1 DYNLT1 COMT CST3 SUOX MINK1 CEACAM19 LONP1 RIGI RALY S100A4 PPP1R14A SUMF2 FIS1 CCL3 TNFSF13B TMCO5A WFDC12 CSTB EGLN1 COCH ANGPT1 PSME1 MIF WASF3 PTGR1 NAP1L4 CCS IL7 SMAD3 NAA80 GP5 DUT MYDGF CDKN1A MAVS GRSF1 GUSB HJV ARF6 FAM3C CFH BAX ARFIP1 MAD1L1 TNFSF13 OTUD7B VAV3 DENR TNIP1 ENO1 MPI COX6B1 SLAMF6 LGALS8 GALNT10 CAPN3 EIF4B RAD23B PDLIM5 ANXA3 NIT2 DNAJC6 GAS2 NUDT16 TAB2 LEO1 TXLNA CCL8 MTPN MYCBP2 CD40 MAPK9 CA1 PAGR1 COL5A1 RNASE3 DNPH1 DCTD NRGN ACE2 HBEGF STXBP3 VPS53 CCL7 ECHDC3 FGF21 FTCD BAG4 TNFAIP8 TADA3 NUCB2 ACAA1 UBE2B PRDX3 CCL22 CHAC2 SEPTIN9 ACYP1 APEX1 RAB2B RBP5 NCF2 HS1BP3 DCXR COL2A1 CD80 CXADR TBC1D23 ADGRD1 TNFSF14 TRIM5 USP28 ENTR1 TJAP1 CLPP ESYT2 ACY3 KCTD5 LACTB2 ACOT13 VPS37A YARS1 CBS MAP3K5 ERBB2 BATF FKBP7 PPP1R2 TP53 ADH4 CD63 PSMG4 USP8 PCBD1 PIK3AP1 BACC1 BACH1 B3GNT7 HAO1 TNFAIP2 CCL5 DAB2 TPD52L2 DTYMK NID2 ST6GAL1 PRAP1 FEN1 BRSK2 CAMLG CD164 MVK CTF1 PTPRK STXBP1 RNASEH2A PMVK JPT2 NHERF2 HDDC2 BAIAP2 SH2B3 SLAMF8 CRHBP SMAD2 GFRA1 RILPL2 DRG2 YAP1 NFASC RBP7 FAS PSME2 IL18BP DNAJA2 RCC1 MDH1 NPM1 PRTFDC1 SERPINB1 PTPRM TSPAN8 CASP3 IL1RN PCDH12 PGM2 DBN1 THTPA FGF16 PCBP2 CD74 SAMD9L IMPA1 PIBF1 VSIR STX7 ZHX2 PRSS8 DNMBP CCDC134 ZFYVE19 AHCY SLC13A1 CA3 INPP5J DNAJB2 SNX5 NUDT2 LXN TDO2 LRRC59 CRADD FAM13A RBM19 DNAJB6 TRAF2 NIT1 CPXM1 MDK DCTN1 PRKRA PON3 LYAR EDIL3 PRDX5 ADA MAP2K1 SPARC DDT FUOM ARSA COPB2 ATG4A APPL2 POLR2F NHLRC3 ACHE CRELD2 IL20RB TAX1BP1 ITGBL1 DIABLO SDC4 CCL15 SIRT2 TBCC MCTS1 PDZK1 NEDD4L ENO2 MICALL2 SLC16A1 UBE2Z MAX PPM1F XRCC4 GLOD4 ASRGL1 PIKFYVE MTDH RBKS TNFRSF11A TIMP3 KLF4 NRP1 NUMB FKBP5 VIM CEP20 CASP7 EDDM3B PTS SNRPB2 ANGPTL2 AIF1 MTHFD2 GSTA1 AP2B1 HAGH IFNL1 SHBG ELAC1 ADGRF5 USP25 PPP1R12A PTRHD1 CHLSN FGD3 PER3 EIF4G3 EGF AFAP1 LAMTOR5 CDHR5 SETMAR IL18R1 CLIP2 SEC31A SNX15 CYB5A CEBPA CDC27 VWA1 CEACAM1 SPART SWAP70 AFM ENSA CA13 PFDN2 MPO DNAJC21 CA5A CASC3 DAAM1 ITGA5 FGF2 THPO PPME1 SIGLEC8 TP53BP1 LZTFL1 MSRA CTSD C1QTNF1 BIRC2 CETN2 GNPDA2 SEMA3F PDE5A RANBP1 FKBP4 RNASE6 GET3 SYTL4 CCN3 RALB ARHGAP1 GRAP2 EFNA4 CDCP1 TIA1 MYH9 HDGF F11R SULT1A1 LETM1 SRPK2 NFU1 FBP1 MAP4K5 SMOC1 PFKFB2 MRI1 BCL2L15 LARP1 BTC CD84 NT5C1A VEGFC CCN4 SDCCAG8 SCRG1 CASP2 DDAH1 DECR1 RAPGEF2 DNM3 ZBP1 CC2D1A JAM3 PSMD9 LAT2 PLAT SNAPIN MCEMP1 WASHC3 ATG16L1 FUT8 MTUS1 MMP1 CHMP6 BLVRB REPS1 WWP2 ICAM1 AMFR CSNK1D CD72 CES2 MOCS2 SCARF1 GMFG SMNDC1 ATRN HGS CARHSP1 RTN4R RBM17 TNFRSF6B HSPG2 WASF1 TST FOXO1 LRPAP1 ADGRG2 GMPR COL6A3 TIMM10 NFKBIE VTA1 ZBTB16 CACNB3 PSTPIP2 PIGR DTD1 SEMA7A CD226 BCL2L1 PGR NOMO1 LPL SLA2 STAMBP ZNRD2 BNIP2 FSTL3 PLCB2 EIF4G1 RWDD1 RARRES2 SGSH IFNLR1 SNCA GOT1 RNF5 SERPINB6 IMPACT CEP43 ADD1 CALCOCO1 ITGA6 PAIP2B CHI3L1 IGFBPL1 NBN CMIP SELPLG IFT20 ELOA EP300 GLRX PDCD5 YOD1 TSC22D1 CEP85 SORT1 HSBP1 TFF1 PXN ERMAP VAMP8 TRIAP1 DNM1 C2 GPRC5C EPO PARK7 CXCL8 AP1G2 PTPN1 MMP10 RNF41 TGFBI BLNK GGACT ITGAL FKBPL NFATC3 LDLRAP1 UFD1 PTGES2 PARP1 CRISP3 RHOC LGALS3BP DXO KRT18 FLI1 ACP1 AK1 GCNT1 TYMP CXCL1 FUS RNASE4 BST2 PDP1 STAB2 PSAP FABP4 PTN NAGA UROS COX5B AKT3 PECAM1 NFE2 ATXN10 RGS10 FOXJ3 SUSD1 CDC42BPB BID CHCHD10 IGBP1 BIN2 TARS1 NCK2 TBCA SNAP29 STAM RRM2 TXNDC9 KRT8 KYAT1 KHK STK4 AKR1B1 GATD3 GCC1 CACYBP EIF2S2 JMJD1C SSH3 CD163 ATXN3 SSC5D PLEKHO1 PALM2AKAP2 GTPBP2 ANXA4 CERT1 ERBB3 DRC8 CGN CREG1 L3HYPDH SERPIND1 PTGDS ACOX1 DAPP1 SERPINB8 METAP2 PPCDC MRPL46 PCYT2 NHERF1 CRYBB1 SCRN1 GBP1 TFPI CASP1 PRDX6 HPSE CXCL11 TTF2 TPMT DCTN6 TRIM58 HIP1R ANKMY2 DOK1 DBNL TSPYL1 MESD LYN PLSCR3 LHPP SERPINH1 SELE MTHFSD ACY1 SH3GLB2 TOMM20 SRP14 INPP1 ICA1 DFFA SYAP1 EIF1AX CRKL MPIG6B CD40LG FYB1 PPP2R5A UBXN1 TACC3 ATP6V1G2 FGFR2 SPRY2 IGSF3 GZMH DSCAM GIT1 CAMSAP1 TP53I3 ADGRG1 USO1 RRM2B LGALS9 HMBS PGD LAP3 CPPED1 GCHFR OSCAR LGMN ENPP7 NSFL1C VASH1 CXCL3 TDRKH TRDMT1 AREG FKBP14 HPCAL1 BCL2L11 TBC1D17 BDNF RRAS NUDC RAB37 BLOC1S3 BANK1 SART1 SERPINE2 GIPC2 ELOB EIF4E AP3B1 SLC27A4 TMSB10 YWHAQ ABL1 SHMT1 ECI2 STAT2 NT5C MTSS1 IMMT NDUFB7 FOLH1 TBC1D5 MANF EIF5 TCOF1 ECHS1 APBB1IP PRCP PPP1CC AIFM1 PDIA4 RAB27B AAMDC DLG4 ABHD14B STK24 NUDT5 LAT PLA2G4A UPB1 FABP5 KIF22 PSMG3 STIP1 BCR LRCH4 NUDT15 PLPBP AGXT CES1 TARBP2 TXN HNRNPK ERBIN PDCD1 BCAN PTPN6 EPHA1 MAP2 SOD2 RELT TRIM21 SERPINB9 TPK1 SMARCA2 CENPF DNAJB1 CNPY4 GPI TIE1 CXCL5 CD69 SORD EZR LGALS1 VNN1 EDAR ITGB1BP1 MAGED1 DHRS4L2 GADD45GIP1 SDHB RABGAP1L VPS4B FXN METAP1D TGFB1 PPP1R9B PDZD2 PDGFB OCLN SRC VASP ZBTB17 NMI PHYKPL EIF4EBP1 DTNB FCN1 IL18 DNPEP C1orf116 FDX2 GRPEL1 RP2 SIGLEC7 TPR CANT1 TMED8 PRKAR1A PTP4A3 CETN3 XIAP SUGP1 CD36 AHSP BNIP3L RIDA ERP29 CDH1 CEP170 ARL2BP TXNDC5 RAB11FIP3 TREM2 NT5E IGSF9 ACRBP C3 TOP2B MTIF3 CNP WFIKKN2 TOM1L2 SEPTIN8 IQGAP2 SSNA1 IL1R2 GOPC NUB1 OXCT1 TBCB SULT2A1 GGCT GLO1 PEBP1 THOP1 PLXNB2 NGRN CTSC GRHPR DOK2 SCAMP3 KYNU HHEX PNMA1 VTI1A HNRNPUL1 GNE ATP6V1F IPCEF1 DDI2 VPS28 RPE PNPT1 IL17RB BLMH CNST PMM2 MARS1 EDF1 CXCL10 HTRA2 NAGK FABP3 PPP3R1 DKK1 PVALB GLA BRAP SCLY RNF43 ALDH1A1 GIGYF2 CHM RBP2 ASPSCR1 HMGCL SUGT1 ANG FNTA CASP9 APOE IFI30 DARS1 HMOX2 MME TREML1 ILKAP TMEM106A NPL SMTN AP3S2 ATP5IF1 HYAL1 GFER CIT SOD1 RLN1 PAG1 ALDH3A1 TIMP1 CEMIP2 NAA10 GPD1 FGF5 GYS1 WDR46 IKBKG EIF2AK2 MGLL CMC1 GRK5 YTHDF3 B2M LGALS4 LIF EVI5 CD300LF CORO1A ANXA1 IST1 ASGR1 TBL1X PDAP1 UROD PKLR BECN1 PSIP1 PRKG1 CIRBP AARSD1 MECR CXCL6 CPM CPTP YJU2 PF4 BAG6 INHBC TXNRD1 GLYR1 MTSS2 STK11 GAPDH FMR1 MPRIP TALDO1 RABEP1 NFATC1 OTUD6B PPL CIAPIN1 TPP1 FN1 DPY30 CCL17 CTSL MAPKAPK2 PAXX EBAG9 PACS2 ARHGEF12 SF3B4 PPIF HSPA1A NEXN CHCHD6 S100A11 CLEC4A APLP1 PTEN ARG1 BPIFA2 PNMA2 CD59 CA2 REEP4 CTSS NMNAT1 PPM1B MRPL24 STX5 ASAH1 FABP2 S100A13 ARSB SLC4A1 ERP44 LSM1 NT5C3A PHLDB1 ACADSB AKT1S1 CD302 FHIT SERPINF1 SAXO6 ATP6V1G1 TGM2 NFKB1 MGMT INPP5D APRT MAP2K6 REG3G HCLS1 DLK1 CDHR2 ATOX1 ITGA11 GSTA3 DGKA AXIN1 GDF15 OGA DAG1 NMT1 GLB1 IL1B NCAN PAK4 CLEC1B OXT CLNS1A CD2AP ST13 CALCOCO2 ARHGEF1 HDGFL2 PBLD ANXA2 SH3BP1 CCL27 IRAK1 CRYZL1 LAG3 GSTP1 IL10RB F2R AGRN RPL14 PKN3 EHD3 IGSF8 CDK5RAP3 GP6 MZT1 MCFD2 ANXA11 ARHGAP45 CCN2 CD99 SCPEP1 IRAK4 SH2D1A TGFA PLXNB3 LCAT CRYGD KIFBP DUSP3 VEGFA AKT2 CHMP1A IGFBP7 PHACTR2 GZMA COMMD1 RGCC MITD1 C1orf56 ADAMTSL2 PPBP HARS1 MXRA8 BRDT NARS1 CPXM2 CAT MED18 C9orf40 EPHX2 PLIN3 FXYD5 UBE2L6 TWF2 C19orf12 DNAJB14 PLA2G15 GNPDA1 TRAF3 STX8 PRDX2 P4HB CYB5R2 TIPE2 RTN4IP1 PDLIM7 INPPL1 DNAJA4 EHBP1 GCLM NECAP2 CSNK2A1 HEG1 UBAC1 ESAM RBPMS2 NRP2 GGT1 SKAP2 FADD LATS1 PPM1A SNX9 PPIB CRACR2A HSPB1 TF NPC2 PLXNA4 AMPD3 CDKN2D GMPR2 TIMM8A HGF HEXIM1 HSDL2 CASP8 MPHOSPH8 SIT1 FKBP1B PAFAH2 IL15RA MSR1 GORASP2 NAPRT OPHN1 DCTN2 GBP2 PSRC1 STAT5B LAMP1 ANKRD54 SERPINE1 EEF1D WAS AK2 LBR SNAP23 CDH2 C1QBP SCP2 STX4 TIGIT SUMF1 APP HNMT AHSA1 CCL18 SELP

Column: ADVS-12-2416453-s001.xlsx-Table_S9-Table_S9_Differential_abundance_analysis_for_organoid_data_treated_with_spermidine
Genes (1482): PCYT1B UIMC1 RBM33 KNG1 EBNA1BP2 C11orf58 SLC39A7 HMGA1 NUTF2 KPNB1 TATDN3 SHPK HPX AGBL2 MARCKSL1 SNX15 TMCO1 SLC7A5 C1R ARIH2 DCAKD HAGH METAP1 LSG1 BPGM FAM131B ZNF148 TNFRSF10B CEP78 ELAVL3 TRAF2 PPP6R2 PNPLA4 BCAR3 KPNA2 ISG20 PTN ZNF316 C8A CLASRP CHST3 CPOX METTL26 ANXA2 SCRN3 DBNL U2AF2 EDF1 ASTN1 PES1 ACVR2A ACYP1 CFHR1 MEIS2 YY1 LY6H BSG FAH GART PCYT1A FAM177A1 KLKB1 TMEM9B PALM LENG8 SYPL1 BTAF1 F2 IREB2 DNAJC12 APOH DSC2 COX7B NELFA LONRF2 PPP1R8 SPON2 SC5D HMGN4 IMPDH1 ARFGAP2 PDCD10 ZEB1 ABHD4 RPL10 DTD1 RBM4 CD276 SLAIN1 ACAD8 CIT SRM TTC38 TMEM245 MPP3 SMARCE1 SPOCK1 IRF2BPL ANKRD46 HLA-C KGD4 NQO2 TMX4 MNAT1 CPLX1 CTNND1 TSPO MANBAL EHMT1 SERPINF1 DOHH TLN1 SEPTIN11 MRPS5 SMARCC1 BCKDK ACOT13 PQBP1 C9 PTRH2 ARL2BP EFCAB6 SLITRK2 TMEM9 CUL1 OTULINL ANXA7 PCF11 PDCD5 MTCL2 ETFB SORL1 RBM25 ZNF780B TXNIP SNRNP48 ITPRID2 RPP25 PJA1 PFKP YRDC GSTZ1 FECH RPL7A DIDO1 DDX24 MAFF ZMYM3 COX8A SETD1A WBP2 ACAD11 PDK3 ATF2 LUC7L CNOT12 HPR ZNF22 CWC15 NKIRAS1 RHPN2 SPG21 SPDL1 ELOC APOB NUP50 MINAR1 TRAPPC14 DNAJB4 CTH MMP15 RABEP2 UBE2J1 BMPR2 LOXL3 RAB6A CFH CLN8 SDC3 PARD3 RBM28 SERPIND1 RPL26L1 ZMYND8 SRSF10 ZNF428 EI24 MAD2L2 RPL13 SAFB2 LAMTOR5 POGZ SMAP2 SPNS1 ARHGEF12 CLCN7 ZNF512B DIPK2A POMK WNT7A C3 PCDH7 ZNF462 LRRC8A RPS6KC1 NXT2 ERLIN1 FKBP2 SAMD4B MDH1 ACTR8 PCDHB2 FBN2 PRCC SERPINF2 UBE2Q1 UBR3 WNT4 WDR91 GNG5 CLIP2 TUBGCP6 SRSF1 SOX2 TGFB1I1 HLA-B MTA1 PDCD2L RPL34 PTRHD1 DESI1 HINT2 SRI TBCEL SYNE2 CACNA2D3 ZNF830 TMEM132B KAZN GALM ITIH4 PHF10 H2AX PATL1 VTI1A CALM1 SERPINA1 RAB3D ABTB2 EIF4A3 NOSIP HS6ST2 NHSL1 EXOC8 AIMP2 HTRA1 RSF1 SESN2 MRPS24 HIP1 C1QTNF4 MAK16 ZC3H15 SLC1A2 FJX1 GLRX3 TUBGCP3 SAG ECM1 MDK FYTTD1 CARD19 CWF19L1 HNRNPA1 HNRNPLL SSBP3 RBM18 FKBP14 KHK CPB2 RPS5 RTCB AKR7A2 NEDD8 ZSCAN18 SPAG9 ZC3H18 SALL3 C10orf67 RSBN1L UBTF ALG2 PEX14 MORC3 SPOCK2 PDLIM5 DDHD1 DGKI AGPAT5 CCDC97 POLR2K U2SURP LRPAP1 EMD NXN PURG BOLA3 LRIG1 ATE1 SNTB2 TRIM28 SMG5 MOXD1 TIMP3 ZSWIM4 ENSA PCGF2 APCS COL4A2 MRPS6 GPRIN3 ARL6 ITCH TRIP13 SERPINA4 TRIM33 SEC24D NOTCH2 SERPINE2 HSPA13 ITGAV BAG3 PANX1 ITGB1 LMAN1 ANTXR2 HBA1 MMP14 MAPK8IP1 UNC119B VTI1B CYCS RAB32 RSRC1 SUB1 TMEM106B ATP5PD JAM3 HECA RFX3 ADNP ZCRB1 SCAF8 RPL15 TSKS RBBP5 TAF1 GARS1 PRMT1 PDCL3 SULF2 RBM10 TSC22D2 SGO2 METTL2B PRR36 PER2 ZNF207 BID PRPF31 MAN1C1 RPL39 CDH13 TMF1 DYNC1LI2 ADCY6 SPATS2L SERPINA6 MRM3 HSPA2 SLC25A40 CCDC39 GABPB1 PPIP5K1 SNRNP70 CFI INF2 HDHD5 CETN2 DOCK1 CCDC43 VAMP7 NDST1 WDR41 GATAD2B EIF6 SLC31A1 UBE2L6 QPRT CARNMT1 CD55 SSB WDR20 SRSF4 CRYZ SNX17 UBE2F SRSF3 APOC2 SEPTIN2 TMEM33 GCA GRIN1 SNAP29 AGT HNRNPUL2 SIL1 C4BPA RHOA PTK7 POP7 MBOAT7 TSLIG3B RPS25 RNF185 F3 PSIP1 KIAA0513 NAMPT RALA YLPM1 ORM1 TARS2 RHOC HOXB9 TSPAN6 NIP7 SUPT16H RPL37 SCRIB ABLIM3 RBM22 RAF1 HP FKBP10 HGH1 KDM4B PIK3C3 FHL1 TRAPPC5 ZNF768 PSME3IP1 SERPINC1 TXNL4B CSDC2 WASHC2A GASK1B DDR1 AAMDC LUC7L2 TXLNG SRSF9 VEZT SRSF2 PRKCA PPID DCK COPA SRPK2 CENPF JUNB ACSL1 STRN4 OR1M1 ARF5 TGFBRAP1 COMMD4 NBR1 ABI2 MORF4L2 PBXIP1 RPS29 KIRREL1 HDAC1 F13A1 DCLK3 PRPF19 ZNF629 CCDC167 SQSTM1 PXN CACNG6 RANBP6 SAMHD1 AP3S2 FBXO42 CEND1 CDK13 LTN1 UBA52 ARL8A MTSS2 CFAP53 KANK1 RBBP7 GNPDA2 CCDC91 FGB CABLES2 AGAP1 AKT1 MIA2 SRSF7 CCDC22 GLT1D1 ITGA5 CENPV ALG13 CHORDC1 RBFOX1 TIMM21 SEPTIN7 MTREX TMEM43 ANGPTL4 AFTPH MPST RBMX2 CPSF7 C1QB EZR LYZ SH3BGRL3 CRTC1 RPE65 PEG10 COL4A1 C17orf75 UBAP2L SYNJ1 RPL36 HADH TENM2 ZNRD2 RHEB PXYLP1 DPM3 CMTM4 SLC39A10 ZNF358 HSPA14 PARP1 RPL3 C4B RAB9B NUCB2 UBE2K MYL6B CASTOR2 GABARAPL1 CKB GCLC ENTPD6 SCLY TSPAN18 PLOD3 RRM2B ILK CD5L GFRA1 CAB39L CAPRIN1 BIN3 TCEAL1 SOD2 NGEF RPS4X RNGTT TTC28 MTR PURA CUL4A PTDSS2 TANGO2 NDN C1S KIF1A CBX1 RPS27A ARFGEF3 ARHGAP33 ALG10 AGPAT1 PNPLA2 ASL UBAC1 ENO3 KPNA1 MIEN1 AKAP8L LRRN1 BAZ1B BLOC1S2 MACROH2A1 PWWP3A RPS19 PRAF2 MRPS18A C8orf33 TRIAP1 PROS1 ZC2HC1A RPL36A CDH11 DNAJC10 MED29 CFAP46 STAMBP TOMM20 NPTXR CHKB NAE1 MAP4K4 RMND1 PGLYRP2 MRPL11 NOM1 KDM3B EMC8 TF RNF167 PRRC2B NES S100A13 EPHA4 PAPSS1 CTCF PGD DFFA LZTFL1 SELENOP STIM1 CSRP2 ZNF782 JUN TES TAX1BP1 NHERF2 SMAD2 NUCKS1 MOCS2 DNAJC1 FRRS1L LYNX1 LAMB2 HRG SUCLG2 CAT APOD SCAMP4 CELSR3 SEC61B MBOAT2 CPNE7 WDR33 RFTN2 PSMC6 WAPL TRIP11 SNRPG PAPOLA PLG WDR3 HTD2 VPS4A PPP1R21 RPL11 TPPP3 DAG1 CLCN4 NSD3 LYPLA1 MATR3 RPL19 MAD2L1BP SORBS1 DAZAP1 CNKSR2 TEP1 RFC3 CAV1 ST6GALNAC5 LUC7L3 PEDS1 UNK APOC1 MEN1 SYNJ2BP KIAA1143 IK SH3GL1 PRKAR1A RIT1 PAFAH1B2 WDR97 KCNAB1 ARGLU1 BCAP29 FHIP1B CTNNB1 TBCA BAIAP2 IRF2BP1 CDC42BPB P4HA2 PLEKHO2 PALD1 SPARC TMA16 GNG7 ADO TOP2B GPC1 UTS2 GPR107 POGLUT2 C1orf50 AKAP12 RPL27 ZNF622 HERC4 ITIH2 TSR2 GDF15 MCF2L ERC1 NELL1 HMGN2 NDUFS4 PI4KB MOB1B MICALL1 POLR2H TAPT1 UBE2V2 NME3 CP MGAT1 VPS4B NFIA APOE USP22 LMNB2 APH1A CCN3 H2BC26 IMMT PLPP3 SCRN1 SMG8 CNN3 FAAP100 CPNE8 PSENEN SFTPA2 CALB1 ZMAT2 RBM15 ARHGAP5 TXNDC9 PRRC2C GPR50 MRPL42 HMOX1 PBX3 SMYD3 BMI1 MRPS18B GZMH NFIB CRTC3 SEL1L SAP18 VTN RNF7 AK6 CCDC134 ROBO2 THTPA KCTD15 UPF3B SELENOS FBXW9 KIT BKGD MLYCD TRAF6 HMGA2 UBL3 POGLUT3 IQSEC3 STX8 FAF2 C8G LPCAT1 L3HYPDH ANXA5 NOLC1 ZFP62 ARHGEF2 BPTF CD200 FUT8 ZNG1B TRIM9 ADH5 RPS8 GFPT1 DPP7 HNRNPA0 RAB10 MAGI3 SLC12A9 YTHDF3 GPX3 MTMR14 RPL31 A2M MEA1 MIEF1 CDK4 SERPINH1 PHC2 SDF4 RINT1 CA1 FAM20A HP1BP3 RPS15 DCAF13 SHANK2 USP32 NSRP1 IMP4 SASH1 ARL1 CDC42EP4 CALU KRR1 C1orf122 ARL3 ADA2 H6PD NKTR PGRMC2 AGTPBP1 RNF170 ACTR10 RPA1 MTTP CHMP2B TSSC4 NOVA1 TRMT11 RUNDC3A TGOLN2 ABHD17C ACTN2 THAP11 XRCC4 CD151 EPS8 QSOX2 USP39 SEZ6L PF4 PLCG1 BNIP3 TSPAN3 VASP PNN RRP9 PBK SMC2 ATP5MJ AIFM1 CA8 ERI1 ARVCF ZYX RAB23 ABCA1 ITGB5 ATPAF1 SERPINA3 RRP1 PRP4K SMS SEMA3C ICAM1 SREK1 RPL17 CROT NHLRC2 FIS1 ULK2 TTYH3 EIF4B CETN3 ABHD5 FNBP1L MRPS2 CBX5 POLR3F ERI3 SEMA6D UBE2G2 CHKA CEP44 FAM168A CD44 POLR2B MAT2B NEK2 TOR1AIP2 BLOC1S4 SYVN1 SRP9 ATP5PB RPL5 DIAPH2 TPPP LIG4 C11orf68 SNW1 RPS14 CSTB CLTA PTGFRN EPN2 LIMCH1 PLP1 LAMTOR3 JAKMIP2 ZFP91 ZNF711 TUBAL3 RPL35 MED20 KIF4A CHAMP1 NUDT4 UBA3 QTRT1 MT-ND2 FGF1 RIPK2 MEX3A RUFY1 CPNE2 AMBP CHMP4B PTGDS FAM219A FLYWCH2 PMP2 RPS23 GTPBP3 YIPF3 NKRF RAB8A MAGOHB SERBP1 SLC1A3 AARSD1 SPIN1 NSD2 SNRPB2 CRNKL1 KLC2 PNP CALR KCNJ10 GPRC5B RPL23A RAB3GAP1 RPL32 SARAF PTGIS UBL7 RAB18 SALL2 XIAP SEPTIN9 RPS7 TCEAL4 SUMO3 SYT2 EIF1 TXNDC12 BRD4 CDC37L1 SAA4 STX17 EIF2B1 BPNT2 PON1 SNX16 FGG LRCH3 RUVBL1 RAB29 PSMD10 LIPA TMEM209 ADAR SLC41A3 TM9SF2 POLR2G STAU1 PHYHIP HDGFL2 EBF3 LARP4 GPAT4 ISCU GPAA1 DNER TMEM63B CELF4 APOA1 SELENON SGIP1 DPF2 LAMTOR4 ATG5 A1BG CPN2 PDLIM3 YTHDF2 WASF3 NRXN1 JAM2 LTV1 CDC23 HSPB8 CGGBP1 PCDHGB6 ACBD7 B2M THRAP3 DBN1 SLC16A1 BUD31 PIK3C2A RNASEH2C F12 BCL2L13 TRA2B NAPA CLEC3B ZNF579 ANG CCP110 FAM20B SWAP70 MKRN2 KCTD21 CDC34 SRSF6 RPL4 SPON1 KHDRBS1 WBP11 CRYAB RNF214 SERPING1 OSGEP WNK3 ANAPC1 HDHD3 TFRC LIX1L MGRN1 FAM234A CADPS SREK1IP1 RAI1 HNRNPM WFS1 BCAP31 AHSG HSPB1 MGST3 PIPOX ITGA6 TRAFD1 PCDH9 CRIP2 DNAJA1 TPM2 CFB RTN4R TTC1 SUGP2 FKBP9 DNAJB1 ORM2 ACYP2 GBA1 CAMP NCOR1 ARMC10 SLC6A11 RPL29 AMER2 MED30 UBE4B SART1 POLR3GL ITIH1 TIMM29 TIMP2 PSMC1 PSMD9 ZNF518B FNDC3A HMGN1 TRIM36 HELZ EIF4G1 ATP6V1C1 DPY30 LRP1 RBP4 PJA2 UBE2D2 ITGA7 KRT18 GALC LCLAT1 DNAJB6 CSNK1G1 GSTO1 BLTP3A TNPO2 PCNX4 DOCK5 PHF1 SAP30 SRSF5 TACO1 C2orf72 CCDC50 CUTA PRKAB1 COA3 TM9SF3 FAHD1 NDUFA9 C5 TBC1D5 CTTNBP2 GC COL6A3 PHGDH CDC27 TINF2 MPRIP PHF6 CPXM1 CSNK2B CIRBP RBM23 HID1 SRR COQ9 NEK9 C1orf52 FAM171A2 STRAP BSN AK4 REM1 EIF3G DHCR7 PRMT2 PI15 POFUT4 CCDC124 FASTKD4 PCDH1 C4BPB PYM1 SMPD1 ADCK1 GLT8D1 FBN1 PDIA5 AKAP8 ARCN1 SHROOM3 SKAP2 SRCAP STARD7 APOM BRD3 RNPS1 LASP1 AHCYL2 SELENOK DECR1 MRC2 AKAP17A APBB1 DHX57 RCN2 HOPX GNG3 SLC25A29 RANBP1 PURB CDC42 WDR36 BCAN TRA2A F5 KAT8 ERO1B IGFBP5 BCLAF1 CLINT1 HMBOX1 ZFP36L1 GPC4 ALDH7A1 IGFBP2 NEU1 APOL2 RPL36AL RPA2 ADI1 NRDC C8B TKFC MOSPD2 MPHOSPH6 PLEKHG1 PTPRE RIF1 FN1 PBX2 PM20D2 ARMC8 HMG20A DCAF16 ACY1 ATXN1 PLRG1 MIOS MTCL1 C2 CDC123 COX20 TOR1AIP1 TMEM132A SMARCC2 RNF114 SNTB1 FHIP2A FGA CPA6 MACF1 ZNF326 UBA5 AAMP STARD3 SCP2 DDX21 KIFBP FBXL15 HS1BP3 MECR PCP4L1 PIP4K2C UBR1 BOP1 NFYB RPL37A SAFB ZNF512 OLFM2 NCAN PSMD8 BCCIP TTN GSKIP PAF1 C9orf78 PHF5A RBSN RPS27 PHF14 NSG2 HAT1 YTHDC1 TTYH1 PARP2 EPHA2 MEGF10 LONP2 H2BC21 BAX PRRC2A FN3KRP CTSA PAAF1 AARS1 EDNRB PHLDB1 SOAT1 PPFIA1 SLIT1 SSR1 MARCHF5 SYAP1 ARPIN DFFB HABP2 RPL8 ADAM15 RALB OPTN GBF1 RPS17 RALY BPHL HYPK SORD INPP5A RPL13A RPS24 IFIT5 CYP27C1 GEMIN5 ZC3H14 ABRAXAS2 COMMD1 NCSTN C1QC LMO4 MED10 UFD1 TAF15 PEA15 ANKRD54 GNAI2 APOC3 AK1 SEPTIN8 ODF2L GPX7 CAMKMT MRPL58 HIP1R EIF3M PRKD1 DVL3 CLSTN3 STK24 SPARCL1 STX18 APOA2 CALD1 NUP43 ITFG1 ADGRG1 GBE1 PPP1R9B ANXA11 MRFAP1 EIF2AK4 MPZL1 CHST14 XIRP2 SRRM1 HMGB1 PPWD1 MGLL GPC3 ZFPL1 DST PELO RPS13 FOXK2 USP48 CHMP4A NDUFA11 RLIG1 FH RPP30 HBB PML GMPS FAT3 DDAH2 OXSR1 AFM SLC25A16 PLOD1 BAG4 VCPIP1 PCDHA4 BICD2 TBCB UTP11 PTTG1IP PLA2G4C HEATR5B SLC17A5 HNRNPDL AS3MT ZRANB2 SLC1A4 ARFIP2 PCLO AGRN CLK1 SMIM13 NUP62 NAA38 TCEAL9 CBX3 RPS3A NEDD9 RPS21 PPP1R18 CNN2 TRIM25 BTBD17 SBDS MMAA FICD GOT1 DKK3 GALNS GOLGA4 SIRT2 TSC22D3 NDUFC2 ZNF532 MTX3 REEP2 SURF4 MON1B BUB1 SELENBP1 BMP1 PUM3 MECP2 NOL11 LIPG TAOK2 EEF2 CCDC51 MFAP1 HGS PPP1R37 ROCK1 EP300 EDC3 ITGA3 PON2 MRPL40 TIMM8B AP1AR ADCYAP1R1 RPL26 CCS TTR ZFYVE1 TSC1

Column: ADVS-12-2416453-s001.xlsx-Table_S11-Table_S11_Differential_abundance_analysis_for_PBMCs_data_treated_with_patients_plasma
Genes (13): HBA1 SLC4A1 RMC1 CRP DEFA1 SPTB NRP2 HBB JCHAIN TAF1 ACTA1 PPP1CA TOMM22

Column: ADVS-12-2416453-s001.xlsx-Table_S12-Table_S12_Differential_abundance_analysis_for_monocytes_data_treated_with_spermine_and_spermidine
Genes (1298): RPS6KA1 CLTC PCBP1 HSP90AB1 ABHD12 ILF3 CACYBP CD163 ATOX1 ATP6V1H MCU PDLIM1 MBD5 VWF RPS20 UGGT1 NDUFB1 SRC COPZ1 TUBA1C MYH9 DEK KATNBL1 G3BP1 SNX2 BET1 ATP6V1A LRRC25 MARCKS CYRIB GNG5 CANX EEF1G TMED10 ANXA4 NDUFB4 TSHZ3 H2BC12 RNASET2 NDUFA9 PCCA PRAF2 COTL1 OTC SH3GL1 COX5A RPL15 SRSF1 MASTL NUDC CD14 RPL36 ARMC8 KATNAL1 TMOD3 MINDY1 TJP2 MGLL FABP5 ATP2A3 MT-CO2 ERLIN2 IPO5 F13A1 ENO2 PDCD6 SNRPA STX12 MSN MYO18A ARF5 LHFPL2 H2AC25 SPTB ARHGAP1 ATP5F1B TPD52L2 CPT2 CHMP2A DDOST ASAH1 INF2 NCK2 CWC25 FERMT3 ANK1 ARHGDIB NCF2 LDHB STXBP3 FYB1 POR GANAB EMILIN1 HLA-B RAB32 COPS8 AKR1B1 SRP14 SLC25A5 FUS GAA PRKAR1A CAPN2 GLUL TOR4A DBNL NKX6-1 LTA4H PYGB SLC10A3 ATP5MJ SUB1 LUC7L GPX3 TFG ANXA6 EIF1AX ATP5PB LAMP1 ALOX12 PTPN1 PGAM1 NPC2 VSIR RPL10 FAM50A MDH2 CCT8 RANBP1 PTPRJ RPS13 ACOX1 TTYH3 NAP1L4 FYN DDX5 PSMD9 PPCS SOAT1 PF4V1 PPT1 PCDHGA8 PRDX3 FGR TUBB4B RAB3GAP1 SLC9B2 TMEM109 ATP6V1G1 MAOB DHX15 SACM1L RPL28 GLRX TSBP1 PSMD4 ACO1 PRKACA MPO HLA-C OXCT1 PLBD1 TRAM1 FMNL1 SIRPB1 ZMPSTE24 PHF5A SH3BP1 FEM1C VNN2 ATP6V1C1 CERT1 ITGB2 EML3 GGH PRDX4 EFHD2 GORASP2 RTRAF RALB NCEH1 MYL6B RNPEP CPT1A DPP7 FASN SLC35B2 CLU FLII WAS PMPCA TAGLN2 EPB41L3 IMMT NENF MTERF2 STAT3 FGD3 RPS5 CD36 TUBA4A PGRMC1 EMD RBMX PROS1 PMVK ATCAY RPS10 CYB5B LACC1 TM9SF3 EIF5 LGALS1 H1-0 IFT172 TMED8 CIAO2A SHMT2 COX6C FIS1 LRRC47 TRIM58 CDC37 CBFB NPLOC4 EIF3B ITPR1 TBXAS1 CHMP4B FCN1 FBL PLXNB2 LYPLA2 CSNK1G3 VAMP3 KRT1 ZC3HAV1L FN1 HLA-E PDIA5 CLPP ERO1A GLYR1 CYC1 CAPZA2 BANF1 C19orf25 EZR LIMS1 HNRNPA3 CHMP1B TNS3 UBXN1 RPLP0 CA2 PDXDC1 BTK SLC16A3 RPL7 RAB11B CAB39 TSNAX RAP2B SNX1 EEF2 SUCLG2 RPLP1 CTSL ARHGAP18 PPBP PRDX6 HNRNPUL2 COLGALT1 RTN1 TPP1 MTCL2 ATP6V1F PLP2 LMAN1 SYTL4 PDLIM2 RTCA PLD3 PDCD10 UBE2L3 STAT1 GSS NPEPPS SDCBP POFUT1 SAR1A PGRMC2 BABAM1 COPS6 UBR5 RPL7A RASGRP2 ALDH2 RAP1GDS1 TRIM25 ITGAM ATP2C1 DIAPH1 HNRNPU ALOX5 DHRS7B ATP5PO RHOG GSR S100A12 SLC25A3 RER1 VCL ZNF780B PSMD13 UROD MACROH2A1 SFXN2 IQGAP2 MYH3 ARAP1 DLAT GNA13 COPS3 SCAMP4 IVD HNRNPH2 CARS2 DDX39B YBX1 EIF3A CCS XPNPEP1 SCRN1 RTN2 ARPC4 NDUFV2 PPP1R7 ALDH3A2 ACTN3 ALDOA RPL34 RBM39 ARL6IP5 TMX1 ARSB ATG7 RAB37 PF4 PGK1 DDX21 CAPN1 CYP27A1 H1-5 HSD17B10 PITHD1 CHMP5 ENDOD1 MAN2B1 ARMC10 TCP1 RPL4 PFKP DBI SET SEPTIN5 AHNAK MYH8 KIF2A RETREG3 THBS2 ADSS2 YWHAQ HSPA4 NPM1 DYNC1H1 SPTBN1 PYCARD ZW10 PSAP GSTO1 CYB5R1 DCTN2 WDR1 PABPC1 STX11 PPP1R18 APBB1IP UBE2V2 HSPE1 EEF1D SERPINB10 GRK2 RPS26 CLYBL PTGES3 PTBP1 IDH1 RPS19 UQCRC2 HSPD1 IQGAP1 ALAD IGF2R SNX18 CSRP1 AARS1 TMEM63A SRSF9 SNX12 HDHD3 FAM162A SPARC HM13 UBE2N ATP5F1D MVP CTSH NCF4 ARMCX3 FHOD1 ADCY6 HNRNPK LRP1 EDC3 RPS15 PTPN11 MTOR SEC61A1 ATL3 RDX GLA GCDH ARPC2 AK1 PPA2 TLN1 KHDRBS1 CMTM5 RPLP2 ANXA7 ATG3 BAX QKI SH3BGRL PPIF RAC1 GNG11 PSMB9 TARS1 HEBP1 RPL27A HACD4 GRN RPL29 CNST SEPTIN9 NID2 ENO1 ATP8A1 SHTN1 C1orf116 NDUFS3 MT-ATP8 ARHGDIA NDUFB3 DCXR RUVBL1 NDUFB9 ITGB1 CNN2 DPYD FAT3 RPS4X PICALM DAAM1 BZW2 LRRFIP1 MRC1 NACA GLUD1 THRAP3 MATR3 ERBIN CYB5R3 PHB1 MORC4 SLC25A11 ITGB5 CTSA MAP4 AGPS ACOT7 ESYT2 TAS1R1 ADH5 PRKACB CPVL GLOD4 MYCBP ATE1 GDI1 RPS14 RAB10 ETFA ANO6 PREX1 MYL9 HLA-DRB1 THBS3 TXNDC17 SLAIN2 TOMM20 PLIN3 APOD ARPC3 PLEK TMSB4X DENND3 GNAQ MDH1 NDUFA2 RAB5B MT-ATP6 INPP5D RPL13A HNRNPL RPL19 H1-10 HSPA5 STAM CREG1 DNAJB11 UBASH3B LMNB1 PDIA6 MYH7 PSMA6 MLC1 PAK4 ACTN1 SH3GLB1 CHMP6 UNC13D SUSD1 EMC2 GP6 CKAP5 PPM1A VAT1 H1-2 ACTBL2 DAPP1 PGAM5 SCAMP1 ANKS1B PPP1R12C TRIM28 TMT1A ABHD16A CHCHD3 RAP1GAP2 GPS1 SLFN14 HEBP2 STK24 TC2N SFXN1 ERLIN1 PRKCD GRAP2 SRSF3 TRA2B FN3K DSTN PON2 LMNB2 TUBB MAP1S GP9 HLA-A PSME1 PIP4K2A A2M FKBP2 PPM1F RNF13 DYNLRB1 NAGK HDHD2 AIFM1 TRAF6 DYNLL1 SKAP2 CPT1B AMPD2 CPPED1 CXCL8 MYO9B S100A11 RPL8 ATAD3A RASA3 H1-4 PLCG2 TPT1 REXO2 ACAA2 CAPZB ALDOC HSP90B1 CAPZA1 PRMT5 GNAZ YWHAH UQCRB TUBB6 PSMB2 CD226 MRPL53 MLEC RAP1B CSNK2A2 PSMB10 MYCT1 NDE1 EXOC2 CSTB DNM1L TAP2 DNAJC10 TMEM40 HNRNPD TOMM5 ABCF1 SEC13 COPS2 UFM1 UBA7 SH3BGRL3 SPG21 XRCC5 PECAM1 MYLK TOM1L2 VDAC2 CDA PIK3CG PPP6C ITGAV TOMM70 ITPR2 SCFD2 PPA1 NUDT2 DDX19B MAPRE1 FAM177A1 ITGB3 HK3 GPNMB HSP90AA1 SHQ1 RPL10A VTN TTN SLC2A3 NDUFB8 MAP3K15 CMTM6 SEPTIN7 YIPF3 YOD1 GRB2 HUWE1 NAP1L1 AK3 LYN MANF STRN4 PGLS SF3B3 RPS9 NEXN HDLBP PRKAR2B UTRN NOP56 TALDO1 GAMT NAPG HNRNPC DCTN1 TAF15 LGALSL ATL1 SCIN BCAP29 CORO1C STRIP2 S100A8 NONO F5 TPM1 MTX1 GNB1 CDIPT PCK2 LCP2 PRKAA1 CCT4 TOM1 MPL DMTN ENTR1 ANP32B TAPBP UQCRQ FLOT2 ADAM10 SUMO4 SERPINB2 QARS1 ITGA6 RPL13 F11R SOD1 RPL14 MAPK1 ECI2 RARRES2 SRP54 TPST2 EHD3 AKR1A1 TXNRD1 KHSRP TOMM22 CCL5 MMRN1 ECHDC1 TES MYL6 TMED4 CLEC1B FERMT2 BLVRB CISD2 LAMTOR1 RHOA SNCA ALDH16A1 NNT RPS8 APEH COX4I1 SQSTM1 ABRAXAS2 HGS CBX3 RAB5A FKBP1A AP1S2 GSN FGFR1OP2 SHMT1 APMAP PYGL RAB6C TGFB1I1 MAP2K1 TREML1 AASDHPPT NQO1 CD44 RAB1B THBS1 VDAC3 RTN4 BASP1 LRPAP1 MYO1F AKR7A2 SERPINE1 ECH1 BIN2 CRYZ RPIA GCLC SPPL2A S100A4 RHOF CASP3 SERPINH1 PACS1 VIM CALD1 RSU1 ROCK1 NDUFV1 GLCE RPL5 HIBADH ATP6V0D1 SELP PSMA1 H2BC21 PGD YWHAE EIF4B RUVBL2 LMAN2 RPL26 HNRNPAB PLEC SRSF7 HMGB2 USP7 HTRA2 RPS18 MYH14 TM9SF4 RPN2 MAPK14 VCP NUCLEOLIN RPN1 TAOK1 EML4 MYDGF CNDP2 OSBPL8 ANXA11 NARS1 UBE2V1 STIP1 HNMT EHD4 FLOT1 FKBP15 RPL18 TRMT112 UBA52 EHD1 SUMF2 RAB6B CAVIN2 FUBP1 YWHAZ RPS3A PSMD5 KARS1 RAB27B PARK7 NDUFA8 RPS27L PPIA MAP2K2 TGFB1 PFN1 CD9 APPL2 COX7A2 OGDH AHCYL2 TSPO CYBA VAMP8 MCM2 BRD4 UQCRH PEBP1 EIF3H CTSZ ATP5F1A GCSH KCTD12 TSPAN9 CCT7 PDLIM7 ATP5F1C HEXB EIF4A1 SNAP29 CAMK1 CERS2 CYTH2 ADGRB3 SLC9A9 TBCA PDAP1 NAMPT PLBD2 OSTC PFDN2 RAB6A LCP1 TIMCC SPTAN1 WAPL API5 RAN NBEAL2 HNRNPF USP47 ATP5PD BLMH COX5B VPS26B EIF4H CCT3 ADPGK ACAT2 NEK9 TUBA1A SAMM50 CDS2 ESYT1 UAP1L1 CD63 ERI2 RDH11 RPS2 DOCK10 IRAG2 SUCLA2 FKBP3 SAMHD1 SULT1A3 FLNA ARRB1 IFI30 RPL6 CALCOCO1 ACTN4 PNKD ACTC1 HSD17B12 TPM4 H1-3 PTPRE MED13 EEF1A1 ATP5MG HDGF ROCK2 TMED9 EXOC3L2 SFPQ HEXA SH3PXD2A PNP GYS1 MAPK3 COX6B1 CLTB LMNA CTSD AGL COXFA4L3 HNRNPH1 ARL8B PHB2 NCKAP1 NDUFS1 DNAH9 KPNA3 RPL21 PTPRC ERAP1 PLS3 TMEM245 PDE5A SMARCC2 ASAP2 AHSA1 RPS3 RAB14 POTEJ HLA-F PTMA HNRNPA2B1 ACSL5 ALDH1A1 DDX17 C11orf68 CLIC4 UCHL5 ESAM CLCN4 ZYX ACAP2 ATP6V1E1 NEDD8 TBC1D2 ATP6V1D ANXA3 SLC27A4 S100A10 CYB561D2 FGB TPI1 RPS29 NID1 GNS PDK1 ACOT9 HSPA1A AP1S1 LRRFIP2 CTSS CMIP DGKG NRGN HSPB1 ARHGAP45 GOLT1B THEM6 ALDH5A1 ATXN10 RPL11 PRDX1 TFRC ACTR2 MYH11 AFG3L2 CAD CD55 STX17 FDPS ABI1 STK38 CPNE1 RPS25 KIAA0513 ITGA2 PSMD11 TUBG1 M6PR PTGS1 RPS17 PGM2L1 CTTN DBT RPS6 CD40 AKT2 MPIG6B MAPRE2 COPS5 ITGAX FLNB LSP1 SEPTIN2 PRNP NANS PSTPIP2 SDHA RPL18A C5AR1 RASA1 ISOC1 TOMM6 USP9X HDHD5 DBN1 RPL3 PDIA3 VASP LGALS3 LRRC57 ARHGAP42 SARS2 GMPR STRN APP SYNE1 COL9A1 TMED2 ANXA2 SLC25A1 CD53 NDUFAB1 RPL17 STXBP2 MGST3 PAICS TANGO2 HIKESHI RAB8A HINT2 PRKG1 TXNDC12 PPM1G STOM DAGLB TXN RANGAP1 RAB3D GBA1 PSMB3 APOA2 TKT DHX9 RPS23 ACADS ITGA2B MACF1 S100A6 ANXA5 RNASE3 PRPF19 EXOC4 HMOX1 GTPBP2 GOT2 CCNY CRELD1 ILF2 NDUFA7 ATP5PF PLXNA2 PKM NAIP NDUFA13 HNRNPA1 CALM1 ACTR1A DNM1 ZNF185 SEPTIN11 STMN1 MARCKSL1 CTSB MYL12A PADI4 HPSE FBP1 RIT1 NDUFS8 FCGR3A STK10 FGA ILK NRBP1 PCYOX1L IL16 TKFC HK1 SCAMP2 RTN3 PURA CYBB RAB3GAP2 UBE2O SKP1 MAGT1 SSB FGG GPX1 ADPRH SCAMP3 SHOC1 PTTG1IP SCCPDH RPL32 ECE1 CORO7 PDS5B PRTN3 PTK2 COX7A2L STOML2 TMPO RRBP1 IL1B SERPINB1 DUSP3 GP1BB LYZ CCT2 GCLM NAGA SGTB DNASE2 ARPC5 SLC3A2 SF3B1 EIF3I SCARB2 LPGAT1 EIF3J TMX4 PARVB PSMD3 MTMR12 PPP1CA WDR44 PRKCA PTPN18 MYH10 BKGD ATIC C1QBP RPL12 ATP6V1B2 SDHD TIMP1 MPI RBM3 CAPG AP1G1 LGMN RPA3 ANP32A HCLS1 FUCA1 ARHGAP6 UQCRC1 LY6G6F CRKL RPSA SLC36A1 LACTB HADH SSR4 SEPTIN6 UBE2K DHRS7 KALRN CCDC68 DDT DECR1 NAPA ATP2A2 LTBP1 RPL23A NCKIPSD GUCY1A1 HECTD3 NHERF1 SDHB CBR1 XRCC6 CDKN3 CHMP2B STIM1 EIF3L TUBA8 TUBB1 CLTA FCGR2A GSTP1 NDUFB6 GP5 EPB41 SNX3 GALK2 ACTR3 LETM1 PGM1 TLN2 ACADSB NDUFA6 HP1BP3 RPS28 ANPEP ATP5MF EIF3F SUN2 FH NAPRT GLIPR2 PSMB1 DLD HMGB1 ME2 TPP2 DCTN4 AIF1 HDAC6 RPL35 GPD2 APOBR SLMAP ATP5ME C11orf58 ANXA1 PLEKHO2 RPL35A SERBP1 MAGED2 NDUFB10 TYMP LRBA ACSL1 ARHGAP25

Column: ADVS-12-2416453-s001.xlsx-Table_S13-Unnamed_5
Genes (522): SHBG DNAJC13 JAM3 TBCA TAMM41 MCM7 IL1RAP KCNIP1 CCDC167 ITGA7 DAP3 RPS6KA5 SERPINF2 TIMM22 NEU1 MAPDA VAMP3 CLPX RAB6A HNRNPA0 MCM2 MRPL46 RBBP9 DOCK1 WASHC3 TRAPPC14 HSD17B11 EXOC6 RPS27A BACE1 LRCH1 GET3 GGCX TCF25 HOXC10 KNTC1 CAMKK2 AK5 ASCC1 HDGFL2 SOAT1 PLCD3 FXYD6 DOHH FRY SNAPIN PRR36 HOPX DCAKD FAAH ARHGAP26 DHODH ARHGAP32 MICALL1 RPL29 LPGAT1 LTN1 PRKAA2 DGLUCY DRAP1 NDUFA1 AGT PNPLA2 NOL11 CHST3 RBM27 KALRN ARFGEF1 SYT13 VPS9D1 MTA3 MAPK11 PRKG1 MRPS15 TIMM8B SLC27A1 ANO10 LPCAT1 RPL36AL SLX9 CPT1A UFD1 CHTOP LY6H PHYH BASP1 AK6 SWAP70 ADAM9 TSC22D2 CLCN3 STMN2 DYNLRB1 MFAP1 MCM6 ACAD10 CAMK2A MTX3 GMIP RPL23A RPL15 CC2D1A MICOS13 TFIP11 SPDL1 ABI1 TMEM9B MRPL48 BBS4 DUS2 CSNK1G1 GTF2H1 XIRP2 DBN1 DAZAP1 KRT18 UQCC1 EARS2 DNAJB12 FSCN1 HSD17B7 SLC36A1 ZNF622 MTNAP1 PIP5K1C MOCS2 S100B NSG2 RFK ASCC2 VWA3A SERPINE2 LIPG MMGT1 LURAP1L KHK BCL2 INTS13 EFCAB6 BEND3 RPL31 GALK2 MRPL18 VSTM2L HABP2 SLC25A6 C1R PBLD RFC3 MOSPD2 ADAP1 SLC39A7 RABL2A RAB8A RRM1 GRK5 CENPF BBS9 FNBP1 NOLC1 FAM169A PTPRE PRIM2 MYOT SLC6A9 SLC12A9 KIF20B SMPD1 FOCAD TMEM41B ALG13 ATE1 FICD JPT1 RPS25 IDS LMO4 PCSK1 PHF10 C8orf82 SETMAR SSR2 SHROOM3 C19orf53 DNAJB6 MGA COG2 SNRPA ARFGAP3 HDHD3 PEG10 PIP4K2C GMDS ELMO1 QTRT2 NSA2 TIMM23 GPX8 PAFAH1B2 JAKMIP2 MRPL40 SNRPB2 KAZN AMDHD2 PRKD1 NOSIP TAOK2 MRPL21 ABHD11 COIL GAB2 TERT SMG9 KDM2B YWHAG CHMP1B KCTD16 RPS21 PI15 VPS18 ABRAXAS2 LAMTOR4 ITGB4 TRIR FBXO22 MYO9B ERBIN TCEAL7 FUCA1 ARHGEF6 ST8SIA3 ASPSCR1 TMEM209 TRIM16 ACTR8 CCDC185 CCDC43 NT5C3A CRIP2 MRPS35 SRSF2 MRPS17 PMP2 COMTD1 ELFN2 PLEKHM2 TRMT5 HMGN4 DCLK3 CPA6 MCAT CTTNBP2 PNPT1 UIMC1 TBC1D13 RPL12 CHM PRKACA TCEAL4 SMC4 SLC25A16 STX8 DNAJC8 EXOSC9 PABIR1 LYRM9 EPHA2 MRPL13 SYNGAP1 HSD17B14 BPHL ZMAT2 CSTF2T MRPL19 NT5DC3 PTTG1IP NLRX1 PCK2 SELENOP SLC25A12 AHCYL2 NENF CRACD ARPC3 DERA SERPINF1 VAMP1 FEZ2 HSBP1 CCNY NDRG1 OVCA2 FCSK SPG21 FAAP100 GINS4 BMP1 UBR3 ICAM5 LONP2 NUP43 PIGO MTMR14 WNT7A CBX2 UBA52 ISCA1 RNF185 LSM14B PDGFRB SF1 CLCN5 CASD1 METTL9 SEMA6D RMND1 MLH1 SRGAP1 GNG4 SERPINA1 SLC25A13 XXYLT1 ARL6IP4 PDCD4 TRAPPC8 TSPAN6 ATPAF1 CPOX DEGS1 CDK9 NT5DC2 MARCKS ABHD4 PUM3 SPR GATM PTGIS CLN8 THOC6 ZW10 AADAT VMA21 GABPB1 SLC41A3 AASS DESI1 RBFOX1 LIPA SLC7A5 SPINDOC MED1 GCDH RFC1 LIN28B TARS2 SMC2 UBE2V1 AHSA1 SOX2 PSMB7 NDUFAF3 NUDT14 SORCS2 SIKE1 LYZ PTX3 IPO11 ITPR1 MED21 PEA15 BCKDHB NDUFB11 CERS1 CHMP2B SIGMAR1 TMEM222 PURB SPTB CNKSR2 PJA1 ABCA12 LFNG RNASEH2A VAMP7 PCDHB2 DIDO1 PIGU MRPL44 GFRA1 RNF13 SEC61B RANBP10 DHRS7B CENPV SAP18 NUBPL ARF5 GPHRB PDE1C LAP3 CAPRIN1 CARHSP1 NARS2 DUT RALA DDX20 SUFU KCTD15 RSRC2 TADA3 NLGN3 AMBP HMGA1 NCAPD2 HDAC1 UBAP2L SEMA4C IGF1R SEPTIN10 ITIH2 SERPINB9 MAN1C1 LRRN1 SNX8 ABHD5 RNF114 ARFGEF2 AP5M1 PACS2 WDR91 AIFM1 ACAA1 COMMD3 ECI2 ACAD11 SCCPDH ARFGEF3 DVL2 SCRN3 LPP EIF4B BBOX1 AACS INTS3 ASTN1 FAM120A KNG1 CDC42EP4 SOX3 DLG3 CPNE7 PI4KA KCNAB2 COA6 VTI1A ARGLU1 BUB1 PITPNM3 GDPD2 HECA SCARB1 TMPO MRPL35 PXYLP1 NEMP1 PSMG2 RPS17 MCM3 MTR PGD MPI HTRA1 MTHFD1L MRPS11 NTRK3 STRN4 KXD1 PRPS2 RPL37 ACBD7 CDK13 RASGRP1 TSKS MARCKSL1 ATP6V0A2 DGCR8 ADCK1 NADK2 MCM5 HMGN1 AGPAT5 ACOT8 PHLDB1 DSC2 THNSL1 SV2C GRID2 MAP9 COX8A KPNA1 C11orf58 CCDC127 ADAM15 ERI1 CPNE5 TSC1 NAA20 WDR97 SYN2 FAR1 RGS7 NHERF2 FOXO1 UTS2 NEDD8 MACC1 HMGB1 AAMDC SH3BGRL3 FBXO7 SPOCK1 PTCD3
